Paper: PMC8258758
Source: Rummagene, which extracts columns of genes from supplementary tables. Genes are given as human symbols even where the study used another organism, and not in the table's order.

Column: sj-xlsx-1-tct-10.1177_15330338211024551.xlsx-COXPRESdb-Gene
Caption: Supplemental Material, sj-xlsx-1-tct-10.1177_15330338211024551 - Expression and Clinical Significance of BCL2 Interacting Protein 3 Like in Multiple Myeloma  Click here for additional data file
Genes (1897): ANKMY2, PPP1CB, SEC14L2, FOXJ2, RANBP9, RILP, CLN8, EFNA3, ORC4, PAIP2, SEC31A, SRGAP2C, WRN, KMT2C, PELI2, VPS37D, DNAJC18, PCYOX1, RDH11, EIF3H, MYL4, GNAI3, UBE2E3, ENO1, ZNF653, BBS2, HIF1A, ARHGAP18, HEXIM1, FNTA, C11orf58, BIRC2, APPL1, HEPACAM2, TGFBR1, ELP3, IKZF5, HK1, YTHDC1, IFT74, GLG1, ENTPD4, KLHL24, TAX1BP1, EIF4B, CD46, CLTC, RSBN1, CLPX, ATXN3, BKGD, FHL2, AP2A1, LIMS1, LMBRD1, SPTB, RORA, CPEB4, R3HDM4, HECA, COX7A2L, IFT20, MAP2K1, TNFAIP8, TCAF2, DYNC2I1, ITM2B, NRBF2, ITGB1, PDK3, PPME1, GID8, CD59, EPN2, VEZT, SAV1, TFDP1, VDAC3, JOSD1, PFDN5, VPS41, TMSB4X, SOCS5, CMTM6, TMEM230, ABCB10, GAB1, VPS26C, COXFA4L2, MFF, MAP3K7CL, SUCO, SLC17A5, ANKRD9, WDR45, ARPC5, MBIP, SGPP1, PIAS1, ACTR10, NR1D2, WASF2, ZHX1, RAD23B, DAB2, WBP2, PEX13, AP3S1, ARRDC4, CMIP, MBOAT2, TSNAX, ZBTB1, JMY, MZT1, PIGX, RAB6B, CNN3, PNCK, GTPBP2, RNF181, ATOSB, MARK3, NT5C3A, WDR13, POLR1D, CLK3, CRIPT, ZNF211, VTI1B, SMIM26, DAAM1, MXD1, LACTB, SPG21, MYO6, VEGFA, GSR, GBE1, RWDD2A, SIRT2, PHKB, RNF185, PNMA2, NFIX, ASAP1, KIF5B, BPNT2, CISD2, SCAMP1, OST4, LAMP2, RTF2, FEM1C, NFE2L2, GSPT1, MOSPD3, CACUL1, PSAP, ATXN10, TP53INP2, FBXO34, HACE1, TPRG1L, RUNDC3A, ARPC3, STAU1, CAP1, GPI, SEPTIN7, ZNF395, CTNNAL1, ARF5, CDC27, LEPR, CPD, RAB14, KLF3, KDM5A, SUSD6, DCAF10, GYPC, BTF3, SNRK, UIMC1, REPS2, UBXN4, GTF2E2, C3orf38, HIBADH, XPO7, MEX3B, RAB1A, HIPK3, CCNDBP1, SECISBP2L, MOSPD1, ASAH1, RNF187, DSTN, CCNH, FKBP8, CA9, ASCC2, GPCPD1, BTBD10, ITGAV, ORAI3, TMEM170B, WDR20, SLAMF9, ZBED6, EIF4E3, LANCL1, MNMIP1, ANG, HBD, PGK1, MAPRE2, KDM4B, ETFA, FAM162A, ATXN1, SAP30, MOB1A, RNF13, BBX, WDR47, EIF2A, RWDD3, CUX1, HBG1, BBIP1, MYNN, NREP, SMAP1, PDCD6IP, P4HA1, WASL, RAPGEF2, TMEM158, ALKBH5, KLF10, SUMO3, TMX1, NDRG1, ZNF185, ANK1, IFT70A, RPS6KA5, BNIP3, LBH, AGPAT5, ADNP2, ATG9A, FAM20B, RNF138, MSL1, TMEM60, TTC32, MED31, GPR146, SPOP, CALCOCO2, DCAF6, PPP2R5B, PPM1D, OAZ2, RRAS, LAMTOR5, ACTR6, MANBA, SLC12A6, AGGF1, POLL, GTF2A1, DCAF12, BSDC1, ZC3H7A, FRS2, KMT5B, CTSB, TAF9B, PPP2R3A, MKRN1, TPM1, PIGH, STAM, PPP1R3B, PPIL3, MAPK7, ABHD13, MRFAP1, DCTN6, HEMGN, TSEN34, DYNC2LI1, MARF1, HSD17B11, POT1, KHNYN, MKNK2, CHMP3, DDX24, LPIN2, PPP2R5E, ADAM10, SLC66A2, UROD, TMF1, PBK, VGLL4, DEDD2, MMD, UFSP2, TERF2IP, TMEM91, STAT3, COPB1, IFNAR1, ZCRB1, CHMP7, ZNF277, TMEM9B, TTC33, OSBP2, CD164, UBE2A, SERINC3, FAM53C, TRAM1, GNA12, GET1, NFIL3, PLIN3, RHCE, RSF1, GOLGA6L9, SRSF5, KIZ, BTBD7, PRCP, CYB5A, VEZF1, EPG5, BMP2K, BCL2L2, ATP6V1E1, AGO4, FEZ2, EGLN1, TNKS, C1GALT1, BZW1, TMEM245, CHMP5, PPP3R1, OSBPL1A, CREBRF, RNF11, PELI1, MED13L, SNX2, BHLHE40, PAGE2B, SRPK2, MOB1B, GPX4, ATMIN, RAB10, OTUD5, SLC6A8, KCTD9, PPOX, RETREG2, OXR1, TANK, PGRMC2, SACK1A, TOM1, DENND10, NAPG, SMYD3, RHOT1, MAP4K4, RAB18, TUT7, EIF3E, TMED8, ELOVL5, CDK7, SGTB, C9orf72, ALDH6A1, NAA30, OTUD1, PLIN2, MTUS1, ENDOD1, FBXO30, GLO1, RBM18, ASH2L, GPR155, SSBP2, PGAM1, GNG2, SENP7, SNX4, DORIP1, SEC22C, NUCB2, SAT1, GNAQ, TNFRSF10D, SLC2A1, TMEM135, RP2, COQ10B, SLBP, ANKIB1, CAPZA1, DCAF5, STK17B, TRAPPC5, ARHGEF37, SERTAD2, PCBP2, ADM, SPTA1, ZFP36L1, AIG1, COMMD6, PROS1, ZCWPW2, MACO1, BCL10, EPB41, FAR1, BPGM, NPEPPS, CMPK1, DYRK1B, NGLY1, HILPDA, ZC3H11A, BLVRA, CTTNBP2NL, CTDSP2, ARLN, ERP44, LTA4H, BLOC1S2, HINT3, USP6NL, HIGD1A, PCGF5, PLEKHA3, DPYSL2, SLU7, HSDL1, SNX9, PLEK2, GYPA, NIPSNAP3A, SHOC2, CUL3, TUG1, GADD45A, MFN1, MPI, MAF1, MAPK1, TSLIG2, KANK2, FYTTD1, SAT2, CHD2, FAM204A, LOX, RAP2B, KIF13B, CCDC91, MAFF, CDYL, NAMPT, HBM, PNRC1, RCOR1, GID4, RAB22A, TCEAL3, MAP4K3, UBE2F, SLC31A1, BECN1, CAPN7, ARMCX3, SMAD4, ZNF644, BLTP3B, ZFAND5, BBS12, NKIRAS1, NPC2, PRRC1, CTBS, ARIH1, BAD, SOWAHC, NCK1, THAP5, ST6GALNAC6, KLC3, YIPF3, LRRK2, DERA, SBF2, CLEC2B, NDFIP1, ZNF12, PHF1, MSRA, HERC3, SNRNP27, MOB3A, IER3IP1, TZMP1, NEK7, TLCD4-RWDD3, CD55, KIFAP3, ABHD5, LAMTOR3, TMEM9, ADIPOR2, RAP1GAP, GABPA, OAZ1, CRYZL1, KTN1, PTBP3, DOCK5, KRT1, CFL2, PCBP1, RNF14, MAPK8, AKTIP, PAM, WASF3, COPS2, FNIP1, OSER1, JAZF1, GALC, GTF2B, RIC1, DDHD2, AIDA, CTR9, CLK4, SLC29A4, TXNIP, DPCD, PNPLA8, ING4, TMBIM6, KIAA1143, CR1L, ECI2, RNF145, SLC18A2, SLC71A1, DNAJB4, TMEM263, BTBD1, PCGF3, CFAP36, RHOA, DR1, EVI2A, CRK, ATL1, MAPK3, DNAJB2, GPR160, RNASE4, COPA, RAB33B, BMPR2, NBR1, AMN1, TENT5C, MMP24OS, FBXO9, OR2W3, TAOK1, NDUFA5, ATP6AP2, AFF4, RPS3A, PPP2R5A, PLEKHA1, EPS15, CREB1, SAMD8, ING2, ATP11B, CETN3, ARHGAP21, MORF4L1, RAB6A, RABGAP1L, CLK1, SEL1L, GABARAPL1, YY1, EDEM1, MAP3K2, TBC1D9B, UBA3, TCAF1, CPQ, SNTB2, TMEM64, RHEB, HNRNPH2, TXNDC16, OPTN, CNOT8, EXOC5, ZFP90, MED21, BACH1, F8, AFTPH, BEX3, NBAS, HSD11B1L, MYL12B, SRRD, DNAJC6, RARS2, FEM1B, VPS4B, DYRK1A, PHF3, ATG13, PCNP, WNK1, EID1, EIF1, FBXO25, VPS37A, CYBRD1, CTIF, UHMK1, ELP2, FAM117A, SPPL3, IFNGR2, NRN1, ANGPTL4, PRELID2, FMR1, SPAG9, RALBP1, SLC30A9, ACAP2, RIOK3, ARG1, PPFIA4, LYSMD3, ABI1, RBL2, VAMP3, ATP6V1B2, GPBP1L1, TNFRSF10B, SERINC1, CFAP96, UBC, WNT5A, HEBP1, SMAP2, RIMKLA, ZNF23, TM2D1, ANKRD12, QSOX1, MTMR3, PKN2, COA8, FKBP9, MMGT1, SRSF11, CNOT6L, DNAJC28, TOP2B, KMT2E, YY1AP1, SLC38A2, PAFAH1B1, RICTOR, RNF139, POC1B, ABHD4, CAPZA2, OSTF1, FZR1, HBG2, LPGAT1, DIPK2A, WSB1, ARHGAP5, EIF3L, ACSL1, TMEM50A, DOCK11, FAM199X, TIPARP, CHPT1, IL6ST, CSDE1, G3BP2, C4orf33, EEF1A1, UMAD1, HDAC5, STXBP1, DENND6A, BICD2, MARCKS, OSBPL9, SCYL2, TNRC6B, PPP1R21, PRKAB2, KAT2B, CDK17, ALAD, LAMTOR1, SMIM3, PTPRF, FAM117B, KLHDC10, BRWD1, FECH, C6orf120, ELL2, CNOT6, SLC16A3, WDTC1, FXR1, FAXDC2, ZNF451, CLIC4, ASB8, TMCC1, KLHL28, TACC1, TUSC3, KCMF1, CAT, TMEM242, PIK3CB, TANGO2, PPP2CA, PCMT1, EDIL3, HADHB, SNX16, CETN2, RSPH3, CAST, GAPDH, FOXN3, DHX29, PPP1R2, MTFR1L, PTX3, RAB2B, CRAT, TSPYL1, PRKAR2B, ARB2A, C1D, CNOT2, ZNF596, ZBTB21, TCEA1, ALDH9A1, TMCC2, FBXW11, CSNK1G3, MATR3, GCA, STARD3NL, ZFYVE21, SLC35A5, STX5, ZRANB1, MICU1, NATD1, TOP1, GNB5, GUK1, PPP1R12A, SCARB2, CDKN2D, IPMK, TRAPPC1, MAOA, HERPUD2, DCUN1D1, SELENOT, AHCYL1, DCTN3, ZNF699, ST13, ZNF487, TULP3, H3-3B, HBQ1, WDR26, KIAA1586, IDI1, SEMA3C, CCDC117, PGM1, AGFG1, RC3H1, YPEL2, XRN1, RAC1, B2M, PUM1, KREMEN1, CSNK1A1, SUDS3, ERO1A, CCNG2, OXSR1, RAB9A, NCKAP1, TRIM10, HOOK3, EEF1AKMT3, KIAA0232, CDS2, DCUN1D4, CCDC28A, NEDD4L, SYPL1, SLC25A36, GNPDA2, DCAF11, RNF130, CALCOCO1, VKORC1, NOL3, SLC25A37, MRC2, TFDP2, LOXL2, USP16, CAV2, RGS10, ERMAP, CORO1C, PLSCR4, GKAP1, TET2, BAG4, IMPACT, PTTG1IP, TMED7, SEC22B, INTS10, CCDC25, RMND5A, PDZK1IP1, CERT1, ACO1, MOAP1, ARL6IP1, COPS4, CHURC1, SESN3, NTAN1, GSTZ1, TMEM256, DCPH1, FPGT, RTN2, OPA1, EIF5, SLC35A3, ZNF148, TAL1, TBL1XR1, PTP4A2, SNX14, ODAD4, SMOX, FAM131A, LXN, VPS35, SEC23A, PYGL, UBE2D3, UBTD2, ZNF136, CRKL, RYK, PLEKHA2, CEP20, AGTPBP1, ALDOA, SLC25A46, EXOC1, METTL14, CHP1, VAMP4, RTRAF, RRAGC, TBC1D23, H3-3A, MED28, YPEL3, KLHL15, HBB, RTN4, PNMA1, UBE2R2, TPGS2, VPS26A, FAM76B, PRPSAP2, TCP11L2, RBPJ, OSBPL2, TNS1, GGNBP2, RNF141, DACT3, SLC38A6, DCP2, BCAP29, HPS1, FAM174A, SLAIN2, ITFG1, SELENOK, H1-0, C6orf62, STX7, FBXO42, FBXO33, ADD3, KCTD11, LGALS3, NFU1, SUPT4H1, TRAPPC8, DUSP11, MTURN, USP33, AMFR, ADPRM, SLC2A3, THAP1, GSKIP, TMEM59, NPHP3, STOM, CAND1, STX12, ZBED11, NSD3, RNF5, PIP4K2A, GGPS1, CDC34, NUCB1, BRAF, ZNF143, LRRC40, PICALM, KEL, SFXN3, RTL8B, NFE2, PRDX6, BAG1, TAF7, JAK1, C2orf76, SNX25, ACBD3, SMAD2, PLA2G12A, YPEL5, POLD4, CARHSP1, ABTB1, EMC3, MAX, RAB21, PLEKHM1, PFKFB4, P4HA2, TBC1D17, BAG6, USP32, MDM2, TFG, DUSP3, KLHDC2, FTH1, NUDT21, PDGFC, CDCA2, PKD2, UFL1, PRKAR1A, PAPSS1, DAP, ARF4, SDCBP, RNF111, IFNGR1, RNF38, FUNDC2, SENP2, WBP4, CA2, PRDX5, TRIQK, BEX4, CPNE3, SLC35E1, SLC25A39, ELF2, RCOR3, SEC62, ARL1, AP2M1, STON1, GUCD1, DAD1, KLHDC8B, CPEB2, CD36, ADAM17, IQGAP1, ANAPC16, HEBP2, BBOF1, TMEM63B, YIPF6, SNX10, UGP2, FLCN, RBAK, ENY2, HP1BP3, CPOX, DEK, SOX6, ATP2C1, GABARAPL2, ATP6V1C1, APPBP2, SYF2, SPSB3, ALDOC, ARID4B, HAGH, FBXO32, TSG101, EFCAB3, BORCS7, OSBPL8, ABCB7, PDK1, ZMYM2, FAM149B1, PSD3, RXRA, GMPR, XPR1, ZNF624, LEPROT, PRELID3B, USP9X, RALB, FAM133B, PPP2R3C, IGF2BP2, SC5D, BLVRB, UGCG, PDLIM2, ERLEC1, HIPK1, ZNF25, RBM43, MTMR6, SLK, MOSPD2, CALM2, R3HCC1, CDKN1B, PNPLA2, KCTD18, WDR31, BLOC1S6, ARNT, RAB13, COG6, GCC2, ZFP91, DHX32, SMIM19, SPTSSA, SP3, SEPTIN10, SLC66A3, TWSG1, TPI1, PPIL4, SARAF, NIPBL, TMED10, INSR, MFHAS1, PCTP, CBLB, MAP4K5, ARL15, RRAGA, RO60, BEND5, MIB1, PGRMC1, TOR1AIP1, HBE1, EIF4H, FAM114A1, BRI3, RSL24D1, STAM2, ATP6V1D, IGBP1, C9orf78, LZTFL1, TRIM23, FAM177A1, GYS1, VTA1, ZMYM5, SH3GLB1, BRWD3, REXO2, ASPH, PINK1, NARF, TTC3, MPP1, DYNLT3, LGALS8, PACSIN2, ATG14, MTR, ALAS2, PLOD2, PLCL2, STXBP3, CYB5D2, ISCA1, TUBB1, UBE2W, MAP1B, CDC42, ERI1, ZNF217, TBK1, VBP1, ZER1, YIPF5, MIMS2, KCTD20, ISCU, PLEKHB2, EIF2AK1, PAIP1, STRADB, CNIH1, FOXO4, FIG4, ANKRD37, TPT1, LAPTM4A, IRS2, NUMB, GDE1, USP30, PCNX4, CHIC2, TAB2, GPX1, STRN3, CDIPT, USP47, EP300, RHOQ, ZNF266, DNAJA2, TAB3, WDR45B, CYB5R3, SMAD5, DYNC1LI1, AK4, LCORL, CEP350, IST1, IDS, PPP3CA, ESCO1, TCEAL8, BCAT1, BNIP3L, KAT6A, ZDHHC20, FBXL3, RPL9, AK3, ADSS1, CPPED1, HCFC2, CEP63, HMBOX1, KYAT3, FBXO38, SNCA, ZMAT2, ACTR3, YWHAQ, TTC8, MORC3, RNASEK, PLOD1, SELENBP1, ERICH1, ITPRID2, CTNNA1, DYM, CCNI, UBE2H, RAB11A, RAB31, DARS1, SOCS6, ATRX, PTEN, ARL2BP, RAP2A, CSGALNACT2, PDCL, UBE2G1, AHSP, BNIP2, MPC2, REEP4, ZNF226, SMPDL3A, TM2D3, CEP170, PPP2CB, UBE2B, TMOD3, CYB5R4, NAT1, PGM2L1, OGFRL1, KPNA4, SCOC, APLN, SUMO2, NAP1L1, WSB2, C5orf15, PCM1, PALS1, GNS, RIT1, GLRX, ARPP19, WASF1, NCOA4, SRR, SMS, RBM7, NUP58, SPTY2D1, PAK2, UBXN6, PPP2R2A, AMZ2, BTF3L4, CDC40, C18orf32, PGBD3, FBXO11, RAB8B, TMEM106B, MICU2, GALNT1, TUBB2A, ARHGEF12, ACP1, KDM3A, VCF2, LEPROTL1, LYPLA1, SERF2, GNG10, PIK3C3, TUBA1A, GCLC, NSMCE2, ADAM9, ATF2, RAP1A, PJA2, RNF24, CHMP1B, DHX40, BRK1, CNPPD1, SNX6, EZH1, NSUN3, TXNL1, FZD1, HSDL2, WDFY1, PTPRN, SLC4A1, LCA5, RALGDS, TAPT1, GLRB, TMEM183A, MYH10, WDR54, DEGS1, ANKRA2, CEP19, PIAS2, DYNC1I2, KDM7A, PLEKHF2, C12orf76, ZNF770, SRP14, ZFYVE16, UBA52, RLF, OAT, GNAS, CGGBP1, IVNS1ABP, SORT1, MBNL2, GHITM, BCAS2, ZBTB33, MME, SLC9D1, TFPI, ZBTB4, ID2, SCFD1, RAB28, MYZAP, ARRDC3, MLLT3, BCKDHA, PPP4R3B, TVP23B, ADD1, BCKDK, RABAC1, SMIM1, RNF123, TM2D2, FAM120AOS, ADIPOR1, TMEM167B, LSM1, NPRL3, MIMS1, ZNF84, SNN, KIAA1191, BSG, PPP1R3C, GOLGB1, NDEL1, CNEP1R1, ALDH5A1, CCDC126, MED4, GAB2, GPBP1, CXorf38, MMUT, ATG12, BROX, ATP6V0C, PEX19, LRP10, SDC2, STC2, C6orf89, TBC1D8B, RTN3, CDKN1C, ANKRD13C, GATA1, MCPH1, RB1CC1, EIF1B, ATP6V1F, FOXO3, SUMO1, NKAP, SERTAD3, GINM1, SPATA7, MEGF9, SWT1, DUSP10, ATOSA, FADS1, ITSN1, SPAG4, GLUL, GOLGA8A, DYRK3, USP8, RAB7A, TWF1, HAT1, NCOA1, RAB27B, MKLN1, DENND4C, MEAF6, FBXO3, UBQLN2, BRAP, ATP1B1, RAP2C, CIRSR, STMP1, THOC7, ACTR2, UBE2D1, UBE3B, PXK, TOMM20, CCSER2, HK2, MCFD2, CYSTM1, OLA1, ZNF410, YTHDF3, MXI1, SIAH1, THAP8, VAMP7, FGF11, SMIM14, MAP3K7, FGFR1OP2, ARG2, CHMP2B, ABRAXAS1, AZIN1, MICAL2, TSPAN31, ZNF292, PBX1, TRAPPC6B, SLC40A1, CREG1, DNAJB14, RB1, ULK1, LOC102723750, PIGA, KDM3B, QKI, SF3B1, ZFYVE1, FIS1, CITED2, NUDT18, SRP54, MOB4, SYAP1, ARL5A, RHAG, CMAS, GLTP, RNF149, TBPL1, SH3GL1, ATP7A, PSMC6, DENND5A, TM9SF3, UFM1, PMM1, PHF21A, RNF182, KLF1, SNAPC1, LIMCH1, CFAP69, ZNF654, RFESD, ATG3, SH3BGRL, NIM1K, OGA, GOLGA2, USP3, NEIL2, UBE2V2, INPP5K, LRP12, SEC24B, ZDHHC2, SLC1A1, APH1B, ETFRF1, GRINA, NRAS, ZNF627, TOPORS, ZBTB22, RHD, FAM114A2, WDR48, TBC1D15, RANBP10, PDCD4, PRKRA, COPS3, KATNAL1, GNRH1, HSBP1, PCMTD1, CEP57, LDAF1, RRAGD, CAMK1D, ZC3H6, CLCN3, RAB5B, UBE2Q2, KLF11, RHOBTB3, GMFB, HSD17B4, PCDHB10, ANKRD13A, AP3M2, GLRX5, EPB42, SLC39A6, MAP2K4, BIN3, YIPF4, UBAP1, FAHD1, ZBTB34, SNAP29, C5orf24, VLDLR, WIPF2, CFDP1, DRAM2, EPOR, ANKZF1, CDC50A, PSEN1, PNRC2, DEDD, PFKFB3, SH3BGRL3, GOLT1B, GMCL1, PABPC1, GK, RAB5A, AP1G1, ERBIN, PSMG2, DCK, CCNG1, ITLN1, TMX4, NUDT4, STC1, NMRK1, PITHD1, WAC, GNB2, GYPB, IFTAP, SPOPL, KRCC1, SAMTOR, HNRNPK, NR1H2, HMGCL, RLIG1, PPP4R2, EEIG2, RBX1, METTL9, NIPSNAP2, HLTF, TLCD4, TM9SF2, TMBIM1, ROCK1, AP2S1, TFE3, SVBP, PCMTD2, YBX3, WIPI1, FBXO7, PIM1, CGRRF1, MIF, TBC1D20, SEC61G, PRDX2, GPR137B, UBL3, PKM, PPP2R5C, CDK19, MAT2B, WASHC3, IFT52, ARL8B, ZNHIT3, MSANTD3, TDP2, ARFIP1, TSC22D3, SCP2, POLR3GL, DMTN, UBE4A, VCF1, AMPD3, PSMF1, YPEL4, APLP2, SOS2, HBS1L, LONRF1, ARMC8, LMAN1, OSTM1, HBP1, ARL4A, HMGXB4, KLHL7, ARL6IP5, ZFAND3, IFT81, ZFAND6, ZBTB25, TMEM123, SREK1IP1, FCHO2, VCPIP1, KBTBD11, DAZAP2, TOX4, BCAS3, NRIP1, SESTD1, VMA22, FTL, WASHC4, ABCB6, HDAC3, YWHAE, RAD21, TRIM58, PIK3CA, USP12, CHMP2A, ZXDB, SEC63, FRMD4A, USF3, NARS1, ALDH2, CNRIP1, GARRE1, UBE2E1, RNF10, TSPAN5, NAPA, TMUB2, CRBN, RAB3GAP1, CRLF3, GOLGA5, FAM8A1, ZFR, TCEAL9, CWC15, SPIN1, LYRM1, C1orf198, KISS1R, RLIM, PPM1A, YOD1, MIER1, PPP6C, CDC5L, YBX1, FBXL20, TESC, C8orf58, SEC14L1, IL10RB, CLIC2, PPP3CC, BCL2L1, C14orf119, INSIG2, SF3B6, ATP6V1A, IFIT1B, UBXN7, RRM2B, CA1, POLI, STK24, SRP9, WDR44, TMEM14C, PDCD10, PSMD10, GMPR2, LNPK, TRAK2, ARID4A, NR3C1, SERP1, BOD1L1, RAP1B, UBB, DNAJB9, CAMLG, RYBP, HSPA13, CLDND1, DCTN4, OSBPL11, APPL2, IGFBP3, ELF1, RPA1, GOLPH3, FBXO8, KDM5B, POFUT4, MINPP1, STX6, MORF4L2, FKBP1B, SNW1, SELENOP, RNASET2, OSCP1, CNOT7, TBCEL, CCNY, CSTB, TFRC, AP2B1, SCD, GNAI1, CUL4B, ZNF776, IRF2BP2, GABARAP, CREBL2, SELENOF, TALDO1, SMIM24, RNMT, PAPOLA, FBXO21, DMAC2L, ENO2, RNF19A, MGST3, RAB2A, CDKN2AIP, CNBP, JKAMP, INSIG1, TP53INP1, SLC14A1, ZFX, FBXL5, VAPA, PPP1R3G, VPS13B, KIDINS220, POLB, EAPP, ARMC1, GOLGA7, PLD3, ZDHHC17, MON2, PTPN12, MMADHC, UPRT, FAM228B, ATP6V1G1, TENT2, GNB1, ZFP1, AZI2, PEX2, ZNF160, FAM220A, DDIT4, CD99, EGLN3, SUZ12, STAG2, FAM13A, KDSR, RSRC2, MXD4, MAP1LC3B, USP15, WIPI2, STRN, BTG1, TMEM167A, TMOD1, TMEM14B, INAFM2, FAM168A, RNF103, SLC36A4, H2BC21, ZSWIM6, STK38L, SKP1, ARFGAP3, TMEM45A, TMEM107, SIAH2, FDFT1, MIDEAS, SLC27A1, CAMK2D, LDHA, WDR41, SNX3, TNIP1, PFKL
